Gene lists read by software from the paper's tables and supplementary files (Rummagene). Names were converted to human gene symbols, whatever the organism studied; row order is not kept.

Genes (2100): A4GNT, AAGAB, AAMP, AAR2, AARD, ABCC3, ABCC4, ABCC5, ABCD3, ABHD17C, ABHD2, ABHD3, ABHD4, ABL1, ACAD10, ACADVL, ACER2, ACOT11, ACOT8, ACOX1, ACOX3, ACP1, ACP2, ACP5, ACP6, ACSF3, ACSL3, ACSM1, ACSM3, ACSM6, ACSS1, ACSS2, ACTG1, ACTG2, ACTMAP, ACTR3C, ACY3, ADA, ADAM28, ADAM9, ADAMTS13, ADAMTS8, ADAT2, ADCY6, ADGRG6, ADHFE1, ADI1, ADIPOR2, ADISSP, ADM2, ADNP2, ADPRM, ADRB3, ADSS2, ADTRP, AEN, AFDN, AFTPH, AGAP5, AGAP9, AGO4, AGR2, AGR3, AHCY, AKAP1, AKAP9, AKIRIN1, AKR1A1, AKR1B10, AKR1B15, AKR1C1, AKR1C2, AKR1C3, AKR7A2, AKR7A3, AKT1, ALAD, ALDH16A1, ALDH18A1, ALDH1A1, ALDH3A1, ALG1, ALG12, ALG2, ALG3, ALG5, AMACR, AMIGO3, AMTN, ANAPC16, ANAPC5, ANKMY2, ANKRA2, ANKRD16, ANKRD22, ANKRD36C, ANKRD49, ANKS6, ANO7, ANTXR2, ANXA10, ANXA11, ANXA3, ANXA4, AP1B1, AP1G1, AP1G2, AP1M2, AP1S3, AP3M1, AP4M1, APBA3, APEH, APEX1, APH1A, APIP, APOL1, APRT, ARFGAP3, ARFGEF1, ARFGEF2, ARFGEF3, ARFIP1, ARFIP2, ARHGAP12, ARHGAP18, ARHGAP24, ARHGAP42, ARHGAP8, ARHGEF16, ARHGEF18, ARHGEF28, ARHGEF37, ARHGEF38, ARHGEF39, ARID1A, ARID3B, ARL14, ARMC7, ARPC1A, ARRB1, ARRDC1, ARRDC4, ARSA, ARSK, ASAH2, ASB6, ASCC2, ASCL4, ASL, ASNS, ASXL3, ATF3, ATF4, ATF6B, ATF7IP2, ATG101, ATG2A, ATL2, ATP11B, ATP1B1, ATP2A3, ATP4A, ATP4B, ATP5MC2, ATP5PO, ATP6V0A2, ATP6V0B, ATP6V0E1, ATP6V1G1, ATP8B1, ATP9B, ATRN, ATXN7L3B, AUH, AUP1, AZGP1, B3GALNT2, B3GNT3, B3GNT6, B3GNT7, B4GALNT2, B4GALNT3, B4GALT3, BACE2, BAD, BAIAP2, BAIAP2L1, BAK1, BARX1, BATF2, BCAR1, BCAT2, BCCIP, BCDIN3D, BCKDHA, BCKDHB, BCKDK, BCL10, BCL2L12, BCL2L14, BCL2L15, BCS1L, BECN1, BEND3, BEND7, BET1L, BHLHA15, BICDL2, BIK, BIRC3, BKGD, BLVRB, BMAL2, BMP2, BMP4, BMPER, BNIP5, BOLA1, BRI3, BRMS1, BSG, BSPRY, BTBD3, BTD, BTG2, BZW2, C11orf52, C14orf119, C14orf93, C16orf89, C18orf21, C19orf33, C1GALT1, C1QTNF3, C1QTNF7, C1orf116, C1orf210, C1orf226, C21orf140, C22orf23, C2CD4A, C2CD4B, C2orf15, C2orf68, C3orf52, C5orf63, C6orf132, C6orf47, C9orf152, CA13, CA2, CA9, CAB39L, CABP4, CACFD1, CAMSAP3, CANT1, CAPN13, CAPN15, CAPN2, CAPN5, CAPN8, CAPN9, CAPS, CARD10, CARD6, CARS1, CASP10, CASP3, CASP6, CASP7, CASZ1, CATSPERB, CBLC, CBLIF, CBR1, CCDC125, CCDC146, CCDC149, CCDC159, CCDC174, CCDC186, CCDC47, CCDC68, CCDC88C, CCKAR, CCKBR, CCL11, CCNC, CCNDBP1, CCNG1, CCNJL, CCNO, CCNYL1, CCPG1, CCR5, CD164, CD2, CD2AP, CD320, CD3G, CD46, CD8B, CDC14A, CDC42BPG, CDC42EP1, CDC50B, CDCA7L, CDCP1, CDH1, CDK10, CDK11A, CDK5RAP3, CDK6, CDK8, CDKN2AIP, CDR2L, CELSR1, CEMIP2, CENPC, CENPV, CENPX, CEP170B, CERS2, CERS6, CFAP44, CFAP46, CFAP68, CFC1, CGN, CGNL1, CHAC2, CHAD, CHCHD1, CHCHD5, CHDH, CHGA, CHIA, CHKA, CHMP4C, CHP1, CHPF2, CHPT1, CHRDL2, CHRM2, CHRM3, CHRNA3, CHRNA7, CHST3, CHTF8, CIAO2A, CIB1, CILK1, CKAP4, CKB, CLASRP, CLCC1, CLCF1, CLDN18, CLDN23, CLEC19A, CLIC6, CLINT1, CLN3, CLP1, CLPP, CLPTM1L, CMBL, CMTM4, CMTM8, CNDP2, CNKSR1, CNNM3, CNOT11, CNOT12, CNPY2, CNTD1, COA3, COASY, COBLL1, COG2, COG3, COG7, COL19A1, COL2A1, COMMD10, COMMD4, COMTD1, COPG1, COPS7B, COPZ1, COQ8B, CORO1B, COTL1, COX16, COX7A2, CPA3, CPD, CPSF1, CPT1A, CPT2, CPTP, CRACR2B, CRB3, CRCP, CREB3L1, CREB3L4, CRELD2, CRISPLD2, CRLS1, CRPPA, CRYBA2, CRYBG3, CSNK2A1, CSRNP1, CST11, CTBP2, CTDSP1, CTDSP2, CTDSPL, CTNNBL1, CTNND1, CTNS, CTSE, CXADR, CXCL17, CXCL3, CXCR6, CXXC1, CYB561, CYB561D1, CYB561D2, CYB5A, CYB5R1, CYB5R5, CYC1, CYP2C18, CYP2C19, CYP2R1, CYP2S1, CYP3A5, CYP4X1, CYSTM1, DAP, DAP3, DAPK1, DARS2, DBR1, DBT, DCAF11, DCHS2, DCTD, DCXR, DDOST, DDR1, DDRGK1, DDT, DDTL, DDX19B, DDX23, DDX54, DDX60, DDX60L, DEGS2, DENND11, DENND2B, DENND2D, DEPDC4, DEPTOR, DERL2, DERL3, DESI2, DGKD, DGLUCY, DHRS7B, DHX32, DIAPH1, DKK4, DMAC2, DMRTA1, DNAAF2, DNAJB11, DNAJC1, DNAJC22, DNAJC3, DNASE1, DNASE2, DNM2, DNMBP, DNMT3A, DOK4, DOLK, DOLPP1, DOP1B, DPAGT1, DPM2, DPM3, DPP3, DPY19L4, DQX1, DRAM1, DSG2, DTX3L, DUOX1, DUOX2, DUOXA1, DUOXA2, DUS1L, DUSP19, DUSP4, E2F4, E2F8, EBPL, ECI2, ECRG4, ECSIT, ECT2, EDARADD, EDEM3, EDF1, EEF1AKMT3, EEF1D, EEF1E1, EEF2, EEIG1, EEPD1, EFCAB14, EFCC1, EFHD2, EGR1, EI24, EIF2A, EIF2AK1, EIF2AK3, EIF2D, EIF2S3B, EIF3A, EIF3D, EIF3F, EIF3G, EIF3K, EIF3L, EIF3M, EIF4EBP1, EIF4EBP3, EIF5A2, ELAPOR1, ELF3, ELL2, ELMO3, ELOA, ELOF1, EML4, ENAH, ENAM, ENGASE, ENOSF1, ENTPD4, ENTPD7, ENTPD8, EPB41L4B, EPHA7, EPHB3, EPN1, EPN3, EPS8L2, EPS8L3, ERBB3, ERGIC1, ERGIC3, ERI2, ERICH5, ERLIN2, ERLN, ERN1, ERN2, ERO1B, ERP29, ERP44, ESRP1, ESRP2, ESRRA, ESRRB, ESRRG, ETNK1, EXOC3, EXOC3L4, EXOSC1, EZR, F11R, F2RL1, FA2H, FAAP20, FAHD2B, FAM107B, FAM111A, FAM120A, FAM149A, FAM161A, FAM162A, FAM174B, FAM177B, FAM185A, FAM20A, FAM20C, FAM221A, FAM32A, FAM3B, FAM3C, FANCF, FAR1, FARP1, FARP2, FBP1, FBP2, FBRSL1, FBXL13, FBXL8, FBXO46, FBXO9, FDFT1, FER1L6, FEV, FGD4, FHDC1, FICD, FKBP11, FKBP4, FKBPL, FLRT3, FMN1, FMO4, FMO5, FNBP1L, FNDC3A, FOSB, FOXA1, FOXA2, FOXA3, FOXF1, FOXH1, FOXP1, FOXP4, FOXQ1, FREM2, FRK, FRMD1, FRRS1, FSAF1, FSIP2, FUCA1, FUCA2, FUT1, FUT2, FUT4, FUT8, FUT9, FXYD3, FXYD4, FZD5, FZD8, GAK, GALE, GALNT10, GALNT12, GALNT3, GALNT4, GALNT5, GALNT6, GALNT7, GANAB, GAREM1, GAST, GATA4, GATA5, GATA6, GATAD1, GBA2, GBGT1, GCC1, GCDH, GCKR, GCLC, GCN1, GCNT1, GCNT2, GCNT4, GDAP2, GDE1, GDF15, GEM, GEMIN7, GET4, GFPT1, GFUS, GGA2, GGT1, GGT6, GHDC, GHRL, GID8, GIPR, GKN1, GKN2, GLB1, GLB1L2, GLOD4, GLP2R, GLUL, GLYR1, GMDS, GMNN, GMPPA, GMPPB, GNG5, GNMT, GNPAT, GNPNAT1, GOLGA6L9, GOLM1, GOLPH3L, GORASP1, GPAA1, GPAT3, GPBP1L1, GPER1, GPHRA, GPHRB, GPR108, GPR150, GPR155, GPR160, GPR171, GPR20, GPR25, GPR35, GPR39, GPR68, GPRC5A, GPRC5C, GPRIN2, GPT, GPT2, GPX2, GRB7, GREM2, GRHL2, GRP, GRTP1, GSAP, GSDMB, GSE1, GSPT1, GSR, GSS, GSTK1, GSTO2, GTF2E2, GTF2IRD2, GTF2IRD2B, GTPBP2, GTPBP3, GUCA1C, GUCD1, GULP1, GUSB, H1-0, H3C13, HACL1, HACL2, HAND2, HAUS3, HAUS4, HBEGF, HCAR1, HDAC1, HDAC10, HDC, HDDC3, HDHD3, HDLBP, HELZ2, HEMK1, HERPUD1, HEXD, HFE, HGD, HID1, HIF3A, HINT2, HIP1R, HM13, HMG20B, HMGCL, HMGCS1, HMGCS2, HMOX2, HNF1A, HNRNPD, HNRNPF, HNRNPH1, HOMER2, HOOK1, HOXA2, HOXA3, HOXA4, HOXB3, HOXB4, HOXB5, HOXB6, HOXC5, HPDL, HPGD, HPN, HPS3, HPS6, HRH2, HSBP1L1, HSCB, HSD17B8, HSPA8, HTATIP2, HTR1E, HTR3A, HYAL3, HYI, HYKK, HYPK, IARS1, IBA57, IBTK, ICA1, ID1, IDH2, IDUA, IER2, IER3, IFI27, IFNE, IFRD1, IFRD2, IFT20, IGFALS, IGFBP2, IGFBP5, IGSF3, IGSF9, IHH, IL10RB, IL11, IL17RE, IL17REL, IL1B, IL33, IL4R, IMPDH1, IMPG2, INAVA, INO80B, INO80C, INO80E, INPPL1, INSIG1, INSIG2, INSL4, INSRR, INTS14, IQGAP2, IQGAP3, IRAK4, IRF3, IRF6, IRGM, IRX2, ISG20, ISL1, ISL2, ITFG2, ITGA6, ITGB6, ITPA, ITPR3, IVNS1ABP, IZUMO1, JAGN1, JCHAIN, JMJD8, JTB, JUN, KAT14, KAT6B, KAZALD1, KCNE2, KCNE3, KCNE4, KCNJ15, KCNJ16, KCNK16, KCNK5, KCNK6, KCNMB3, KCNN4, KCNQ1, KCNS3, KCTD14, KDELR1, KDELR2, KDF1, KHDC4, KHNYN, KIAA0319L, KIAA1191, KIAA1958, KIF13B, KIT, KITLG, KL, KLC4, KLF3, KLHDC2, KLHDC4, KLHDC7A, KLHL36, KLK11, KLRC1, KLRC4, KPNA7, KRAS, KRT18, KRT19, KRT8, KRTCAP2, KRTCAP3, KYAT3, LAMA3, LAMB3, LAMTOR2, LARGE2, LARP1B, LARP4B, LASP1, LBHD1, LBR, LBX2, LCMT2, LCN2, LDHD, LDLR, LENG1, LEPR, LETMD1, LFNG, LGALS3BP, LGALS9, LGALS9B, LGALS9C, LGR4, LGSN, LHFPL7, LHX5, LIFR, LIPF, LIPH, LIPM, LLGL2, LMAN1, LMAN2, LMF1, LMNTD2, LNX2, LOC124900286, LPAR2, LPAR5, LPCAT3, LPIN2, LRATD2, LRBA, LRIG1, LRIG3, LRMDA, LRP10, LRP5, LRRC14, LRRC3, LRRC31, LRRC45, LRRC57, LRRC59, LSM5, LSR, LTBR, LTF, LTK, LYPD6B, LYPLA1, LYPLA2, LYSET, MAD2L1BP, MAEA, MAGI1, MAGI3, MAIP1, MAL2, MAN2B1, MANBA, MANSC1, MAP3K21, MAP4K3, MARK3, MARS2, MARVELD2, MAT2A, MATCAP2, MBIP, MBOAT1, MBOAT4, MCAT, MCCC1, MCCC2, MCEE, MCIDAS, MCL1, MCRIP2, MCU, ME2, ME3, MECOM, MED11, MED16, MED18, MED25, MEIS1, MEN1, METTL18, METTL24, METTL25B, MFN1, MFSD11, MFSD6L, MGAT2, MGAT4B, MGAT5, MGMT, MIA2, MIA3, MICALL1, MICALL2, MIDN, MIEN1, MIGA2, MINDY1, MIPOL1, MISP3, MIX23, MLNR, MLPH, MLX, MLXIP, MMP1, MMP10, MMP15, MMUT, MNX1, MOGAT1, MOGS, MON1B, MPC2, MPDU1, MPND, MPPE1, MPST, MPV17L2, MRI1, MRM3, MROH2A, MRPL10, MRPL11, MRPL16, MRPL23, MRPL27, MRPL32, MRPL34, MRPL35, MRPL50, MRPL52, MRPL54, MRPS12, MRPS18A, MRPS2, MRPS23, MRPS24, MRPS34, MRPS35, MRS2, MS4A2, MSI1, MST1R, MT1E, MT1G, MTARC2, MTFP1, MTFR1, MTG1, MTHFR, MTIF2, MTMR12, MTRF1, MTUS1, MUC1, MUC5AC, MUC6, MUCL3, MVP, MYCBP, MYCN, MYDGF, MYH13, MYO10, MYO5B, MYO5C, MYO6, MYORG, MYRF, MZF1, NAA60, NAALADL2, NADSYN1, NAGLU, NAGPA, NANS, NAPRT, NARS1, NAT1, NAXD, NAXE, NBEAL1, NBEAL2, NBPF3, NCBP3, NCK2, NCOR1, NCSTN, NDOR1, NECAB3, NECTIN2, NECTIN3, NEDD4L, NEU1, NFATC2, NFATC2IP, NFE2L2, NFE2L3, NFKBIL1, NFKBIZ, NHERF1, NHSL3, NIBAN1, NIF3L1, NKX6-3, NLRP2, NLRP9, NMD3, NME6, NMRAL1, NMRK1, NOA1, NOB1, NOP53, NOPCHAP1, NOSTRIN, NOTO, NOXA1, NPAS2, NPIPB15, NPPC, NPW, NQO1, NR0B2, NR2F2, NR2F6, NRTN, NSA2, NSMCE4A, NSUN3, NSUN7, NT5C, NT5DC1, NTN4, NUBP1, NUDT12, NUDT13, NUDT19, NUDT22, NUP43, NUP50, NXN, OARD1, OASL, OCEL1, OCIAD2, OCLN, ODR4, OGFOD2, OMA1, OMP, ONECUT3, OPLAH, OR4A47, OR52L1, ORMDL2, OS9, OSBP, OSBPL7, OTOR, OVOL2, OXA1L, OXLD1, OXNAD1, OXSM, P2RX4, P2RY14, P3H2, P4HB, PABPC1L, PABPC4, PAFAH2, PAK4, PALM3, PAPPA2, PAPSS1, PAQR5, PARD6B, PARP16, PARP4, PARP8, PATZ1, PBLD, PBOV1, PCBD1, PCBD2, PCBP2, PCCA, PCDH1, PCNX3, PCTP, PDCD2, PDCD4, PDE12, PDE4C, PDGFA, PDIA2, PDIA5, PDILT, PDPN, PDX1, PDXDC1, PDZK1IP1, PDZRN3, PER2, PET100, PET117, PEX13, PEX16, PEX2, PEX7, PFKFB2, PFKL, PGA3, PGA4, PGA5, PGAP6, PGBD2, PGBD4, PGC, PGCKA1, PGPEP1, PGRMC2, PHB2, PHETA1, PHETA2, PHF5A, PHLDA1, PHLDA2, PI4K2B, PIERCE2, PIGL, PIGM, PIGN, PIGO, PIGT, PIK3C2G, PIM3, PIP4K2C, PIP5K1B, PIWIL4, PKIB, PLA2G10, PLA2G2C, PLAAT2, PLAAT4, PLAC8, PLAGL2, PLAT, PLCE1, PLEK2, PLEKHA6, PLEKHA7, PLEKHF2, PLEKHH3, PLEKHJ1, PLIN5, PLLP, PLPBP, PLPP2, PLPP5, PLPP6, PLXNB2, PMM1, PMM2, PMPCB, PNKD, PNKP, PNP, PNPLA7, PNRC2, POLD4, POLDIP3, POLL, POLM, POLR1D, POLR1H, POLR2H, POM121, POSTN, POU2AF2, POU2AF3, POU5F1, POU5F1B, PPA2, PPARD, PPARGC1B, PPCS, PPFIBP2, PPIF, PPIL2, PPP1CA, PPP1R10, PPP1R11, PPP1R15B, PPP1R16A, PPP1R26, PPP1R37, PPP2R1B, PPP2R5A, PPP4C, PRDM16, PRDX5, PRELID1, PRELID2, PRKAA1, PRKAB1, PRKAB2, PRKCD, PRKCI, PRKCSH, PRKRIP1, PRLR, PROM1, PROM2, PROSER2, PRR13, PRR14, PRR15, PRR15L, PRRG2, PRSS16, PRSS22, PRSS23, PRSS8, PSAPL1, PSCA, PSD4, PSKH1, PSMA2, PSMD9, PSMG4, PTGDR2, PTGER1, PTGER2, PTGER3, PTGER4, PTGR1, PTGS2, PTPN18, PTPRF, PTPRH, PTPRJ, PTPRK, PTTG1IP, PUS3, PUSL1, PWWP2A, PWWP2B, PXMP2, PYCR1, QARS1, QRFP, QSOX1, R3HCC1, RAB11FIP1, RAB11FIP2, RAB13, RAB17, RAB19, RAB1A, RAB20, RAB25, RAB27A, RAB27B, RAB3D, RAB4A, RAB5C, RABEP2, RALGAPA2, RALGPS1, RAMAC, RANBP2, RANGRF, RAP1GAP, RAP1GAP2, RAP2B, RARS1, RASEF, RASSF6, RASSF7, RBBP8NL, RBIS, RBL2, RBM39, RBM4, RBM47, RCCD1, RD3, RDH10, RDH13, REC8, RECQL5, RELL1, REP15, REPIN1, RER1, RETREG3, REXO2, RFX6, RFXANK, RGL2, RGL3, RGMA, RGMB, RGP1, RGS13, RHOBTB1, RHOF, RHOU, RHPN2, RIPK1, RIPK3, RIPK4, RIT1, RMC1, RNASE1, RNASE4, RNASET2, RND1, RNF167, RNF181, RNF183, RNF214, RNF223, RNF26, RNLS, RNPEPL1, ROR1, ROR2, RORC, RP1, RPH3AL, RPIA, RPL11, RPL13A, RPL14, RPL17, RPL18, RPL35A, RPL36AL, RPL41, RPL6, RPLP0, RPLP1, RPN2, RPP21, RPRM, RPS27A, RPS27L, RPS6KA5, RPS6KB2, RPS7, RPS9, RPUSD1, RPUSD4, RRBP1, RRS1, RSAD1, RSPO2, RTCA, RTCB, RTN4IP1, RTP4, RTRAF, RUNDC1, RUSF1, S100P, SACK1D, SACK1E, SACK1F, SACM1L, SAMD13, SAMD5, SAMM50, SAR1B, SARS1, SARS2, SBSPON, SCAMP2, SCARB2, SCGB2A1, SCIN, SCMH1, SCNN1A, SCNN1B, SCNN1G, SCP2, SCTR, SCUBE2, SCYL2, SCYL3, SDC4, SDCBP2, SDF4, SDR42E1, SEC11C, SEC16A, SEC16B, SEC23B, SEC23IP, SEC24A, SEC24C, SEC61A1, SEC61B, SEL1L3, SELENBP1, SELENOS, SEMA4G, SEPHS2, SEPSECS, SEPTIN9, SERF2, SERINC2, SERP1, SERPINA4, SERPINB1, SERTAD1, SERTAD3, SFT2D1, SFXN2, SGK1, SGK2, SGMS2, SGPP2, SGSM3, SH2D3A, SH2D4A, SH3BGRL2, SH3BP4, SH3GLB2, SH3RF1, SH3YL1, SHH, SHMT2, SHPK, SHROOM3, SIDT2, SIGIRR, SIGLEC11, SIGLEC15, SIGLEC6, SIK2, SIL1, SIM2, SIRT7, SIX2, SIX5, SKIC2, SKIC3, SLC10A7, SLC12A2, SLC12A7, SLC16A5, SLC17A9, SLC18A2, SLC22A23, SLC25A10, SLC25A13, SLC25A16, SLC25A21, SLC25A3, SLC25A35, SLC25A36, SLC25A38, SLC26A1, SLC26A5, SLC26A6, SLC26A9, SLC27A3, SLC28A2, SLC29A1, SLC29A3, SLC2A10, SLC2A12, SLC2A8, SLC30A7, SLC31A1, SLC33A1, SLC35A3, SLC35B2, SLC35B3, SLC35D1, SLC35D2, SLC35E1, SLC35G1, SLC35H1, SLC37A1, SLC37A4, SLC38A10, SLC38A11, SLC39A11, SLC39A14, SLC39A7, SLC39A9, SLC41A2, SLC43A1, SLC44A2, SLC44A3, SLC44A4, SLC45A2, SLC45A4, SLC49A3, SLC4A2, SLC50A1, SLC52A2, SLC5A5, SLC60A1, SLC66A1, SLC67A2, SLC7A5, SLC7A8, SLC9A1, SLC9A2, SLC9A3, SLC9A4, SLC9D1, SLFN13, SMAGP, SMAP1, SMARCD2, SMCO2, SMCO4, SMDT1, SMIM11, SMIM15, SMIM20, SMIM22, SMIM24, SMIM26, SMIM34, SMIM7, SMOC2, SMOX, SMPD3, SMPDL3B, SMUG1, SMURF1, SNAI3, SND1, SNX14, SOCS3, SOSTDC1, SOWAHB, SOX21, SOX4, SP5, SPATA20, SPATS2, SPCS1, SPCS3, SPDEF, SPG11, SPG21, SPINK1, SPINK13, SPINT1, SPINT2, SPIRE2, SPR, SPRING1, SPTSSB, SQOR, SRA1, SRBD1, SRC, SRCAP, SREBF2, SRMS, SRP54, SRPRA, SRPRB, SRRM2, SRSF6, SRSF7, SRSF9, SRXN1, SSBP3, SSH3, SSNA1, SSR2, SST, SSTR1, ST14, ST6GALNAC1, STAM2, STARD10, STAT6, STEAP3, STK16, STK17A, STK32B, STOML2, STX10, STX12, STX19, STX3, STX5, STXBP2, STYK1, STYX, SUCLG2, SULT1B1, SULT1C2, SUMF1, SUMF2, SUOX, SURF1, SURF4, SUSD1, SWSAP1, SYDE2, SYNGR2, SYNJ2BP, SYS1, SYTL1, SYTL2, SYVN1, TAAR1, TAC3, TACR2, TAF10, TAF1D, TAF8, TAFA4, TAGLN2, TAPBPL, TATDN1, TAX1BP3, TBC1D14, TBC1D22A, TBC1D30, TBC1D8, TBCD, TC2N, TCEA3, TCF24, TCN1, TDG, TEAD2, TECPR1, TEN1, TENT5A, TENT5C, TEP1, TEPSIN, TES, TESC, TEX264, TFB2M, TFCP2L1, TFF1, TFF2, TGFBR1, TGFBRAP1, TGIF1, THAP7, THEM6, THG1L, THUMPD1, TICAM1, TIMCC, TIMM10B, TIMM13, TIPE1, TIRAP, TJP2, TJP3, TK1, TM4SF5, TM7SF3, TM9SF1, TM9SF2, TM9SF3, TMBIM1, TMBIM4, TMBIM6, TMC4, TMC5, TMCO1, TMCO4, TMED1, TMED2, TMED3, TMED4, TMED6, TMED9, TMEM101, TMEM102, TMEM106C, TMEM115, TMEM116, TMEM125, TMEM129, TMEM131, TMEM134, TMEM141, TMEM150A, TMEM161B, TMEM171, TMEM179B, TMEM208, TMEM214, TMEM218, TMEM219, TMEM220, TMEM223, TMEM229A, TMEM238, TMEM248, TMEM256, TMEM258, TMEM41B, TMEM45B, TMEM51, TMEM54, TMEM59, TMEM62, TMEM63A, TMEM80, TMEM86B, TMEM87B, TMEM92, TMEM97, TMEM98, TMPO, TMPRSS2, TMPRSS3, TMPRSS7, TMT1A, TMTC2, TMUB1, TNFRSF14, TNFRSF21, TNFSF13, TNFSF15, TNIP2, TNK1, TNPO3, TOB1, TOM1L1, TONSL, TOR1AIP2, TOR2A, TOR3A, TOR4A, TOX, TOX3, TP53INP1, TPD52, TPH1, TPRN, TPSAB1, TPSD1, TRABD, TRADD, TRAF3IP2, TRAF4, TRAF7, TRAK1, TRAPPC14, TRIB1, TRIB2, TRIM21, TRIM24, TRIM28, TRIM31, TRIM50, TRIM68, TRIM73, TRIM74, TRIOBP, TRIP11, TRMT10A, TRNP1, TRPA1, TRPC4, TRPC4AP, TRPM4, TRPT1, TRPV6, TSC22D2, TSEN2, TSEN54, TSLIG1, TSLIG2, TSPAN1, TSPAN13, TSPAN15, TSPAN17, TSPAN8, TSPO, TSPO2, TST, TSTD1, TTC13, TTC17, TTC31, TTC38, TTC39A, TTC6, TTLL12, TUFM, TUT1, TXN, TXNDC11, TXNDC12, TXNDC17, TXNDC5, TXNRD2, UAP1, UBA5, UBA7, UBD, UBL3, UBR4, UFC1, UGCG, UGDH, UGT2B15, UMAD1, UNC13B, UNC50, UNC5CL, UQCC3, UQCRC1, UQCRQ, URM1, USH1C, USP3, USP40, UTP15, UTP3, UVSSA, UXS1, VAMP8, VASP, VCPKMT, VILL, VIP, VIPR2, VMAC, VPS13A, VPS25, VPS26C, VPS37B, VPS37C, VPS51, VSIG2, VSTM5, VWA2, VWA7, WDR55, WDR5B, WDR77, WEE1, WLS, WNK4, WRAP73, WWC1, XBP1, XKR6, XKR8, XPA, XPNPEP1, XYLT2, YARS1, YIF1A, YIPF1, YIPF3, YJU2, YKT6, YOD1, ZBED3, ZBTB3, ZBTB39, ZBTB42, ZC3H12A, ZDHHC12, ZDHHC13, ZDHHC16, ZDHHC23, ZDHHC4, ZDHHC6, ZDHHC7, ZFAND1, ZFP3, ZFPM1, ZKSCAN1, ZKSCAN3, ZMYND19, ZNF124, ZNF205, ZNF263, ZNF277, ZNF300, ZNF33A, ZNF33B, ZNF37A, ZNF385B, ZNF396, ZNF408, ZNF440, ZNF444, ZNF467, ZNF468, ZNF480, ZNF513, ZNF524, ZNF552, ZNF561, ZNF57, ZNF579, ZNF581, ZNF586, ZNF587, ZNF587B, ZNF600, ZNF620, ZNF629, ZNF652, ZNF655, ZNF66, ZNF69, ZNF700, ZNF701, ZNF717, ZNF726, ZNF764, ZNF765, ZNF77, ZNF775, ZNF787, ZNF816, ZNF823, ZNF85, ZNF852, ZNF888, ZNHIT1, ZNRF2, ZSCAN16, ZSCAN2, ZSCAN31, ZSCAN4, ZSWIM6
Column: 41467_2020_20087_MOESM11_ESM.xlsx-Supplementary_Data_8B-FinucaneSEG_Stomach
Caption: S-LDSC. We determined that the non-coding annotations retained the bulk of the overall signals (**8**)  Supplementary Dataset 8

Paper: PMC7721881 (part 50 of 81)
